Source: Rummagene, which extracts columns of genes from supplementary tables. Genes are given as human symbols even where the study used another organism, and not in the table's order.

Genes (5): CD4 IL10 IL17A IL4 LAG3
Column: molecules-26-05655.nxml--Marker
Caption: CD8a and CD49b (all from BD Biosciences, San Jose, NJ, USA), as demonstrated in **Table 1**  The staining combinations, characteristics of monoclonal antibodies and evaluated parametersCD4CD8aIL-4IL-10IFN-γIL-17CD49bCD223BrdU

Paper: PMC8472008
